Paper: PMC9594908
Source: Rummagene, which extracts columns of genes from supplementary tables. Genes are given as human symbols even where the study used another organism, and not in the table's order.

Column: 12920_2022_1380_MOESM6_ESM.xlsx-Sheet1-6-Gene_Interferon_Gamma_https_doi_org_10_1172_JCI91190
Caption: CTLA4, HAVCR2, LAG3, PDCD1, TIGHT were higher in high asparagine metabolism HCC subgroup (Fig. **6**)  Additional file 6. Table S3: Six established gene sets for predicting the patients' response to ICI therapy
Genes (6): STAT1 ID1 IFNG CXCL9 HLA-DRA CXCL10

Column: 12920_2022_1380_MOESM6_ESM.xlsx-Sheet1-Gajewski_13-Gene_Inflammatory_https_doi_org_10_1038_nature14404
Genes (13): IRF1 CCL3 CXCL10 CCL2 ICOS HLA-DOA GZMK HLA-DMA HLA-DMB HLA-DOB CD8A CCL4 CXCL9

Column: 12920_2022_1380_MOESM6_ESM.xlsx-Sheet1-Interferon_gamma_biology_signature
Genes (5): CXCR6 STAT1 IDO1 CXCL9 CD27

Column: 12920_2022_1380_MOESM6_ESM.xlsx-Sheet1-Ribas_10-Gene_Interferon_Gamma
Genes (10): HLA-DRA CXCL9 IFNG CXCL10 PRF1 STAT1 CXCL11 IDO1 GZMA CCR5
